Paper: PMC3376394
Source: Rummagene, which extracts columns of genes from supplementary tables. Genes are given as human symbols even where the study used another organism, and not in the table's order.

Column: NIHMS368884-supplement-4.xls-Tabelle1-Unnamed_0
Genes (1052): AAK1, ABHD17C, ABHD2, ABI1, ACO2, ACTN1, ACTN4, ACVR1B, ACVR2A, ADAM10, ADAM17, ADD1, ADGRG1, ADGRL2, ADIPOR2, ADNP, AEBP2, AFDN, AFF1, AFF4, AGGF1, AGMO, AGO2, AGPS, AHCYL1, AHCYL2, AHDC1, AHNAK, AKAP13, AKR1A1, ALCAM, AMBRA1, AMFR, ANKFY1, ANKRD17, ANKRD28, ANKRD35, ANKRD50, ANKS3, ANO1, ANO6, ANXA2, ANXA4, AOPEP, AP1G1, AP2A2, AP2B1, AP3D1, AP3M1, APP, APPBP2, APPL2, ARAP2, ARCN1, ARF3, ARFIP1, ARGLU1, ARHGAP18, ARHGAP21, ARHGAP27, ARHGAP32, ARHGAP5, ARHGAP6, ARHGDIA, ARHGEF12, ARHGEF16, ARHGEF18, ARID1A, ARID1B, ARID2, ARIH1, ARL8B, ARPC1B, ARRDC1, ASAH1, ASB7, ASH1L, ASIP, ASXL1, ASXL2, ATAD2B, ATF7, ATF7IP, ATL2, ATP13A3, ATP2A2, ATP2B1, ATP6V0A1, ATP8B1, ATP9B, ATRX, ATXN1, ATXN7, AUTS2, AXIN1, B4GALT6, BACE1, BAG6, BAHD1, BAZ1A, BAZ1B, BAZ2A, BCAP31, BCAR1, BCL2L1, BCLAF1, BCR, BDP1, BICC1, BICD2, BIN3, BIRC6, BMPR1A, BNIP2, BPTF, BRD3, BRD4, BRI3, BRWD1, BTBD7, C1GALT1, C9orf85, CABIN1, CADM1, CALM2, CALU, CAMK2D, CANX, CAPN7, CAPZA1, CAPZA2, CAPZB, CARMIL1, CASC3, CASK, CBFA2T2, CBFB, CBL, CBX5, CCAR1, CCDC12, CCND3, CCNY, CCT2, CD2AP, CD44, CD9, CD99L2, CDC14A, CDC25A, CDC40, CDC42, CDC42BPB, CDC42EP1, CDCP1, CDH1, CDK12, CDK13, CDK17, CDK19, CDK7, CDK8, CDKN2A, CDV3, CELF1, CEP170B, CEPT1, CGNL1, CHD1, CHD2, CHD6, CHD8, CHIC2, CHKA, CHMP4B, CHMP7, CKAP4, CLCF1, CLIC4, CLINT1, CLIP2, CLK2, CLPTM1, CLTC, CMTM4, CNKSR1, CNOT1, CNOT4, CNOT6, CNOT6L, COA8, COG5, COL18A1, COPB1, COPE, CPD, CPNE1, CPSF7, CREBBP, CRK, CRKL, CSDE1, CSNK1D, CSNK1G3, CSNK2A1, CSNK2A2, CSRNP1, CTBP2, CTCF, CTDSPL, CTNNA1, CTNNB1, CTNND1, CUL1, CUL4A, CUL4B, CUX1, CXXC5, CYB5B, CYFIP1, CYP1A2, CYRIB, CYSTM1, DAB2IP, DAPK1, DCAF5, DCBLD1, DDB1, DDHD1, DDIT4, DDX39B, DDX3X, DDX6, DENND2A, DENND2B, DENND4C, DHX15, DIAPH1, DIAPH2, DIDO1, DIP2C, DLAT, DLG1, DMD, DMXL1, DNAAF9, DNAJB6, DNAJB9, DNAJC1, DNAJC2, DNAJC3, DNAJC5, DNASE2B, DNMT3A, DNTTIP1, DOCK1, DPM1, DYRK1A, ECE1, ECPAS, EEPD1, EHF, EIF2S1, EIF3A, EIF3L, EIF4E3, ELAVL1, ELF1, ELF2, ELL, ELMOD3, ELOA, EML1, EML4, ENTPD7, EP300, EPB41L1, EPB41L2, EPC1, EPC2, EPHA2, EPHB2, EPS15L1, EPS8, EPS8L2, ERBIN, ERC1, ERI3, ERP44, ERRFI1, ESCO1, ESD, ESYT2, ETF1, ETNK1, ETV6, EWSR1, EXOC6B, EXOSC10, EZR, FAF1, FAF2, FAM120A, FAM193A, FAM222B, FAM234B, FAM91A1, FAR1, FARP1, FBXO11, FBXO42, FBXW11, FBXW7, FCHO2, FCHSD2, FEM1C, FGFR2, FKBP1A, FLNB, FMR1, FNBP1L, FNDC3A, FNDC3B, FOXA3, FOXJ3, FOXK1, FOXO1, FOXP1, FRK, FRYL, FUBP1, FUS, FXR1, G3BP1, GALNT7, GAN, GATA4, GATA5, GATA6, GATAD2A, GATAD2B, GDI2, GGACT, GLG1, GLIS3, GLO1, GLUD1, GMDS, GNA13, GNAI3, GNAQ, GNB1, GNG12, GOLGA4, GOLIM4, GOLM1, GOLPH3, GPBP1, GPR19, GRAMD4, GRHL2, GSE1, GSK3B, GTF2A1, GTF2F2, GTF2IRD1, GXYLT1, HAPSTR1, HCFC2, HECTD1, HERC4, HIPK1, HIVEP2, HMBOX1, HNF4A, HNRNPA2B1, HNRNPA3, HNRNPCL1, HNRNPD, HNRNPF, HNRNPH3, HNRNPM, HNRNPR, HNRNPUL1, HNRNPUL2, HOOK3, HPCAL1, HS2ST1, HSD17B12, HSPA4, HUWE1, IKBKG, ILRUN, IMMP2L, INPP5E, INTS13, INTS6, INTS8, IPO7, IPPK, IQGAP1, IQSEC1, IREB2, IRF2, ITCH, ITGA2, ITGB1, ITPRID2, ITSN2, JAK1, JARID2, JMJD1C, KANSL1, KAT6A, KAT6B, KBTBD2, KCNK1, KCNQ1, KDELR3, KDM1A, KDM2A, KDM5A, KDM6A, KHDC4, KHDRBS1, KIAA0232, KIAA1217, KIAA1671, KIF13B, KIF5B, KLF3, KLHDC10, KLHL2, KLHL9, KMT2A, KMT2C, KMT2E, KMT5B, KPNA4, KRAS, LAPTM4A, LARP1, LARP4, LARP4B, LATS1, LATS2, LCOR, LCORL, LDLRAP1, LGR4, LIMA1, LIMD1, LIMS1, LIPG, LMTK2, LNPEP, LPCAT3, LPP, LRBA, LRCH1, LRIG1, LRIG2, LRP5, LRP6, LRRC4, LRRC41, LRRC8D, LSG1, LSM14A, LSR, LUC7L, LUC7L2, LUC7L3, LURAP1L, MACF1, MAEA, MAGI1, MAGI3, MAML3, MAP2K1, MAP2K2, MAP2K4, MAP3K1, MAP3K14, MAP3K2, MAP3K5, MAP4K3, MAP4K5, MAP7, MAPK1, MAPK14, MAPK1IP1L, MAPK3, MAPK8, MAPK8IP3, MAPKAP1, MARCHF6, MARCHF7, MARK2, MARK3, MATR3, MAX, MBD2, MBNL1, MBNL2, MBOAT7, MBTD1, MCMBP, MCU, ME1, MED13L, MED14, MED15, MED25, MED26, MEF2A, MEIS2, MEMO1, METAP1, METAP2, MGAT3, MICAL3, MICOS10, MID1, MIER1, MIMS1, MINDY1, MKLN1, MLLT10, MON2, MORC3, MORF4L1, MPRIP, MRTFA, MSL2, MTDH, MTSS1, MTUS1, MYCBP2, MYH9, MYO10, MYO1D, MYO1E, MYO6, NAA30, NAA50, NCK1, NCKAP1, NCOA3, NCOA5, NCOA6, NCOR1, NCOR2, NDST1, NEDD4, NEDD4L, NEDD9, NFAT5, NFATC3, NFIA, NFIB, NFKB1, NFKBIZ, NFS1, NFYC, NHSL1, NIPBL, NISCH, NONO, NOTCH2, NPEPPS, NPW, NR2C2, NR3C1, NRIP1, NSD1, NSD3, NT5C2, NT5C3A, NUDC, NUFIP2, NUMA1, NUP153, OCLN, ONECUT2, OSBPL9, OTUD7B, OTULIN, OXSR1, P4HA3, PACSIN2, PAFAH1B1, PAFAH1B2, PAK1, PAK2, PALM, PAN3, PAPOLA, PAQR5, PARD3, PARD6B, PARM1, PATJ, PBRM1, PCBP2, PCF11, PCGF3, PCNX1, PCNX3, PDCD10, PDCD6IP, PDE4D, PDE6A, PDIA3, PDLIM5, PDXDC1, PDZD8, PEPD, PGCKA1, PHC2, PHC3, PHF12, PHF2, PHF21A, PHLDB2, PI4KA, PIAS1, PICALM, PIK3C2A, PIK3R1, PKN2, PKP4, PLD1, PLEKHA1, PLEKHA2, PLEKHG3, PLSCR1, PLXNB1, PLXNB2, PMEPA1, PNISR, POLDIP3, POLR2A, PPARG, PPFIA1, PPID, PPIL2, PPM1B, PPME1, PPP1CB, PPP1R12A, PPP2R1A, PPP2R2A, PPP2R5C, PPP2R5E, PPP3CA, PPP3R1, PPP4R1, PPP4R2, PPP4R3A, PPP4R3B, PPP6R3, PPTC7, PRDM16, PRDM2, PRKAA2, PRKCA, PRKCI, PROM1, PRPF39, PRPS1, PRRC2B, PRSS48, PSD3, PSME3IP1, PSPC1, PTBP2, PTBP3, PTEN, PTGER4, PTGR3, PTK2, PTK2B, PTP4A2, PTPDC1, PTPN12, PTPN13, PTPN21, PTPN3, PTPRF, PTPRG, PTPRJ, PTPRK, PUM1, QRICH1, QTRT1, RAB10, RAB14, RAB1A, RAB22A, RAB2A, RAB3IP, RAB40C, RAB5IF, RAB7A, RABEP1, RABGAP1, RAF1, RAI1, RALGAPA2, RALY, RANBP2, RANBP9, RAP1A, RAP1B, RAPGEF5, RASA1, RASA2, RB1, RBFOX2, RBM12, RBM14, RBM26, RBM33, RBM39, RBM47, RBM5, RBMS1, RBMS3, RBPMS, RCOR1, REC8, RERE, RESF1, RHEB, RHOA, RHPN2, RIOK3, RIPK4, RLF, RLIM, RNF10, RNF103, RNF115, RNF121, RNF146, RNF169, RNF217, RNF34, RNF38, RNF43, RNH1, ROCK1, ROCK2, RPF1, RPL5, RPN1, RPRD2, RPS6KA3, RRBP1, RREB1, RSBN1L, RSF1, RSRC2, RTN3, RUBCN, RUFY2, RUNX1, RUVBL1, RYBP, SAE1, SAFB, SAP30BP, SARNP, SASH1, SBNO1, SCAF11, SCAF8, SCARA3, SCNN1A, SDC1, SDCBP, SEC11A, SEC24B, SEC24D, SEC63, SEMA4B, SEMA4D, SENP6, SEPTIN9, SERBP1, SERINC3, SESN3, SETD2, SETD3, SETD5, SF3B3, SFPQ, SGMS1, SGMS2, SGSM3, SGTA, SH2B3, SH2D4A, SH3GL1, SH3RF1, SHANK2, SHB, SHROOM2, SHROOM3, SIAH1, SIAH2, SIN3A, SINHCAF, SIPA1L1, SKI, SKIL, SLC12A7, SLC22A23, SLC24A1, SLC25A37, SLC35A3, SLC4A4, SLC6A6, SLC71A1, SLC9A1, SLF2, SLK, SLMAP, SMAD3, SMAD4, SMAD6, SMARCA4, SMARCC2, SNAI1, SNRPD3, SNTB2, SNX12, SNX13, SNX24, SNX27, SON, SORBS2, SORT1, SP3, SPATA13, SPEN, SPIN1, SPINT2, SPRED1, SPRED2, SPRYD3, SPTBN1, SPTLC2, SREBF2, SRRM1, SRRM2, SRSF10, SRSF11, SRSF4, SS18, SSBP3, SSC4D, ST13, ST3GAL4, STAG1, STAG2, STARD10, STAT3, STIM1, STIM2, STIP1, STK11, STK24, STOX2, STRN3, STT3B, STX12, STX5, STYK1, STYX, SUMO2, SUPT20H, SURF1, SUSD6, SYN3, SYNCRIP, SYNE2, SYNJ2BP, SYPL1, TAB2, TAF1, TAF4, TAOK1, TAOK3, TASOR, TBCA, TBL1XR1, TBL1Y, TC2N, TCERG1, TCF12, TCF20, TCF4, TCF7L2, TEAD1, TET3, TGFBR1, TGFBR2, THAP12, THRAP3, TIAL1, TIMM23, TIMP3, TJP1, TJP2, TLE3, TLK1, TLN1, TM9SF2, TM9SF3, TM9SF4, TMBIM6, TMCC1, TMEM11, TMEM164, TMEM216, TMEM59, TMEM79, TMEM94, TMOD3, TNKS, TNKS2, TNNC1, TNPO1, TNRC18, TNRC6B, TNRC6C, TNS3, TOMM70, TOP1, TPD52, TPM1, TRA2B, TRAK1, TRAPPC8, TRIM33, TRIM44, TRMT1, TSC22D2, TSHZ2, TSLIG1, TSPAN14, TTC3, TUSC3, TUT4, TUT7, TXNDC11, U2AF2, UBAC2, UBAP1, UBAP2, UBAP2L, UBE2D2, UBE2D3, UBE2H, UBE2L3, UBE3A, UBE4B, UBP1, UBR4, UBR5, UBXN7, UEVLD, ULK1, USP15, USP3, USP34, USP47, USP48, USP6NL, USP7, USP9X, UTRN, UTY, UVRAG, VANGL1, VAV2, VCL, VGLL4, VPS13D, VPS28, VPS37B, VPS41, WAC, WAPL, WARS1, WASHC5, WASL, WBP1L, WDFY3, WDR1, WDR33, WNK1, WWC1, WWTR1, XPO7, YEATS2, YLPM1, YPEL2, YTHDC1, YTHDF1, YTHDF2, YWHAB, YWHAZ, YY1, ZBTB20, ZBTB38, ZBTB7B, ZC3H7A, ZCCHC7, ZFAND3, ZFAND6, ZFC3H1, ZFHX3, ZFP36L2, ZFR, ZFX, ZFYVE9, ZHX2, ZMIZ1, ZMYM2, ZMYND11, ZMYND8, ZNF148, ZNF207, ZNF277, ZNF292, ZNF384, ZNF395, ZNF608, ZNF609, ZNF638, ZNF652, ZNF710, ZNF787, ZNF878, ZNRF1, ZNRF2, ZNRF3, ZSWIM6, ZZZ3

Column: NIHMS368884-supplement-4.xls-Tabelle1-Unnamed_3
Genes (1043): AAK1, ABHD17C, ABHD2, ABI1, ACO2, ACTN1, ACTN4, ACVR1B, ACVR2A, ADAM10, ADAM17, ADD1, ADGRG1, ADGRL2, ADIPOR2, ADNP, AEBP2, AFDN, AFF1, AFF4, AGGF1, AGMO, AGO2, AGPS, AHCYL1, AHCYL2, AHDC1, AHNAK, AKAP13, AKR1A1, ALCAM, AMBRA1, AMFR, ANKFY1, ANKRD17, ANKRD28, ANKRD35, ANKRD50, ANKS3, ANO1, ANO6, ANXA2, ANXA4, AOPEP, AP1G1, AP2A2, AP2B1, AP3D1, AP3M1, APP, APPBP2, APPL2, ARAP2, ARCN1, ARF3, ARFIP1, ARGLU1, ARHGAP18, ARHGAP21, ARHGAP27, ARHGAP32, ARHGAP5, ARHGAP6, ARHGDIA, ARHGEF12, ARHGEF16, ARHGEF18, ARID1A, ARID1B, ARID2, ARIH1, ARL8B, ARPC1B, ARRDC1, ASAH1, ASB7, ASH1L, ASIP, ASXL1, ASXL2, ATAD2B, ATF7, ATF7IP, ATL2, ATP13A3, ATP2A2, ATP2B1, ATP6V0A1, ATP8B1, ATP9B, ATRX, ATXN1, ATXN7, AUTS2, AXIN1, B4GALT6, BACE1, BAG6, BAHD1, BAZ1A, BAZ1B, BAZ2A, BCAP31, BCAR1, BCL2L1, BCLAF1, BCR, BDP1, BICC1, BICD2, BIN3, BIRC6, BMPR1A, BNIP2, BPTF, BRD3, BRD4, BRI3, BRWD1, BTBD7, C1GALT1, C9orf85, CABIN1, CADM1, CALM2, CALU, CAMK2D, CANX, CAPN7, CAPZA1, CAPZA2, CAPZB, CARMIL1, CASC3, CASK, CBFA2T2, CBFB, CBL, CBX5, CCAR1, CCDC12, CCND3, CCNY, CCT2, CD2AP, CD44, CD9, CD99L2, CDC14A, CDC25A, CDC40, CDC42, CDC42BPB, CDC42EP1, CDCP1, CDH1, CDK12, CDK13, CDK17, CDK19, CDK7, CDK8, CDKN2A, CDV3, CELF1, CEP170B, CEPT1, CGNL1, CHD1, CHD2, CHD6, CHD8, CHIC2, CHKA, CHMP4B, CHMP7, CKAP4, CLCF1, CLIC4, CLINT1, CLIP2, CLK2, CLPTM1, CLTC, CMTM4, CNKSR1, CNOT1, CNOT4, CNOT6, CNOT6L, COG5, COL18A1, COPB1, COPE, CPD, CPNE1, CPSF7, CREBBP, CRK, CRKL, CRYBG1, CSDE1, CSNK1D, CSNK1G3, CSNK2A1, CSNK2A2, CSRNP1, CTBP2, CTCF, CTDSPL, CTNNA1, CTNNB1, CTNND1, CUL1, CUL4A, CUL4B, CXXC5, CYB5B, CYP1A2, CYRIB, CYSTM1, DAB2IP, DAPK1, DCAF5, DCBLD1, DDB1, DDHD1, DDIT4, DDX39B, DDX3X, DDX6, DENND2A, DENND2B, DENND4C, DHX15, DIAPH1, DIAPH2, DIDO1, DIP2C, DLAT, DLG1, DMD, DMXL1, DNAAF9, DNAJB6, DNAJB9, DNAJC1, DNAJC2, DNAJC3, DNAJC5, DNASE2B, DNMT3A, DNTTIP1, DOCK1, DPM1, DYRK1A, ECE1, ECPAS, EEPD1, EHF, EIF2S1, EIF3A, EIF3L, EIF4E3, ELAVL1, ELF1, ELF2, ELL, ELMOD3, ELOA, EML1, EML4, ENTPD7, EP300, EPB41L1, EPB41L2, EPC1, EPC2, EPHA2, EPHB2, EPS15L1, EPS8, EPS8L2, ERBIN, ERC1, ERI3, ERP44, ERRFI1, ESCO1, ESD, ESYT2, ETF1, ETNK1, ETV6, EWSR1, EXOC6B, EXOSC10, EZR, FAF1, FAF2, FAM120A, FAM193A, FAM222B, FAM234B, FAM91A1, FAR1, FARP1, FBXO11, FBXO42, FBXW11, FBXW7, FCHO2, FCHSD2, FEM1C, FGFR2, FKBP1A, FLNB, FMR1, FNBP1L, FNDC3A, FNDC3B, FOXA3, FOXJ3, FOXK1, FOXO1, FOXP1, FRK, FRYL, FUBP1, FUS, FXR1, G3BP1, GALNT7, GATA4, GATA5, GATA6, GATAD2A, GATAD2B, GDI2, GGACT, GLG1, GLIS3, GLO1, GLUD1, GMDS, GNA13, GNAI3, GNAQ, GNB1, GNG12, GOLGA4, GOLIM4, GOLM1, GOLPH3, GPBP1, GPR19, GRAMD4, GRHL2, GSE1, GSK3B, GTF2A1, GTF2F2, GTF2IRD1, GXYLT1, HAPSTR1, HCFC2, HECTD1, HERC4, HIPK1, HIVEP2, HMBOX1, HNF4A, HNRNPA2B1, HNRNPA3, HNRNPCL1, HNRNPD, HNRNPF, HNRNPH3, HNRNPM, HNRNPR, HNRNPUL1, HNRNPUL2, HOOK3, HPCAL1, HS2ST1, HSD17B12, HSPA4, HUWE1, ILRUN, IMMP2L, INPP5E, INTS13, INTS6, INTS8, IPO7, IPPK, IQGAP1, IQSEC1, IREB2, IRF2, IST1, ITCH, ITGA2, ITGB1, ITPRID2, ITSN2, JAK1, JARID2, JMJD1C, KANSL1, KAT6A, KAT6B, KBTBD2, KCNK1, KCNQ1, KDELR3, KDM1A, KDM2A, KDM5A, KDM6A, KHDC4, KHDRBS1, KIAA0232, KIAA1217, KIAA1671, KIF13B, KIF5B, KLC1, KLF3, KLHDC10, KLHL2, KLHL9, KMT2A, KMT2C, KMT2E, KMT5B, KPNA4, KRAS, LAPTM4A, LARP1, LARP4, LARP4B, LATS1, LATS2, LCOR, LCORL, LDLRAP1, LGR4, LIMA1, LIMD1, LIMS1, LIPG, LMTK2, LNPEP, LPCAT3, LPP, LRBA, LRCH1, LRIG1, LRIG2, LRP5, LRP6, LRRC4, LRRC41, LRRC8D, LSG1, LSR, LUC7L, LUC7L2, LUC7L3, LURAP1L, MACF1, MAEA, MAGI1, MAGI3, MAML3, MAP2K1, MAP2K2, MAP2K4, MAP3K1, MAP3K14, MAP3K2, MAP3K5, MAP4K3, MAP4K5, MAP7, MAPK1, MAPK14, MAPK1IP1L, MAPK3, MAPK8, MAPK8IP3, MAPKAP1, MARCHF6, MARCHF7, MARK2, MARK3, MATR3, MAX, MBD2, MBNL1, MBNL2, MBOAT7, MBTD1, MCMBP, MCU, ME1, MED13L, MED14, MED15, MED25, MED26, MEF2A, MEIS2, MEMO1, METAP1, METAP2, MGAT3, MICAL3, MICOS10, MID1, MIER1, MIMS1, MINDY1, MKLN1, MLLT10, MON2, MORC3, MORF4L1, MPRIP, MRTFA, MSL2, MTDH, MTSS1, MTUS1, MYCBP2, MYH9, MYO10, MYO1D, MYO1E, MYO6, NAA30, NAA50, NCK1, NCKAP1, NCOA3, NCOA5, NCOA6, NCOR1, NCOR2, NDST1, NEDD4, NEDD4L, NEDD9, NFAT5, NFATC3, NFIA, NFIB, NFKB1, NFKBIZ, NFS1, NFYC, NHSL1, NIPBL, NISCH, NONO, NOTCH2, NPEPPS, NPW, NR2C2, NR3C1, NRIP1, NSD1, NSD3, NT5C2, NT5C3A, NUDC, NUFIP2, NUMA1, NUP153, OCLN, ONECUT2, OSBPL9, OTULIN, OXSR1, P4HA3, PACSIN2, PAFAH1B1, PAFAH1B2, PAK1, PAK2, PALM, PAN3, PAPOLA, PAQR5, PARD3, PARD6B, PARM1, PATJ, PBRM1, PCBP2, PCF11, PCGF3, PCNX1, PCNX3, PDCD10, PDCD6IP, PDE4D, PDE6A, PDIA3, PDLIM5, PDXDC1, PDZD8, PEPD, PGCKA1, PHC2, PHC3, PHF12, PHF2, PHF21A, PHLDB2, PI4KA, PIAS1, PICALM, PIK3C2A, PIK3R1, PKN2, PKP4, PLD1, PLEKHA1, PLEKHA2, PLEKHG3, PLSCR1, PLXNB1, PLXNB2, PMEPA1, PNISR, POLDIP3, POLR2A, PPARG, PPFIA1, PPID, PPIL2, PPM1B, PPME1, PPP1CB, PPP1R12A, PPP2R1A, PPP2R2A, PPP2R5C, PPP2R5E, PPP3CA, PPP3R1, PPP4R1, PPP4R2, PPP4R3A, PPP6R3, PPTC7, PRDM16, PRDM2, PRKAA2, PRKCA, PRKCI, PROM1, PRPF39, PRPS1, PRSS48, PSD3, PSME3IP1, PSPC1, PTBP2, PTBP3, PTEN, PTGER4, PTGR3, PTK2, PTK2B, PTP4A2, PTPDC1, PTPN12, PTPN13, PTPN21, PTPN3, PTPRF, PTPRG, PTPRJ, PTPRK, PUM1, QRICH1, QTRT1, RAB10, RAB14, RAB1A, RAB22A, RAB2A, RAB3IP, RAB40C, RAB5IF, RAB7A, RABEP1, RABGAP1, RAF1, RAI1, RALGAPA2, RALY, RANBP2, RANBP9, RAP1A, RAP1B, RAPGEF5, RASA1, RASA2, RB1, RBFOX2, RBM12, RBM14, RBM26, RBM33, RBM39, RBM47, RBM5, RBMS1, RBMS3, RBPMS, RCOR1, REC8, RERE, RESF1, RHEB, RHOA, RHPN2, RIOK3, RIPK4, RLF, RLIM, RNF10, RNF103, RNF121, RNF146, RNF169, RNF217, RNF34, RNF38, RNF43, RNH1, ROCK1, ROCK2, RPF1, RPL5, RPN1, RPRD2, RPS6KA3, RRBP1, RREB1, RSBN1L, RSF1, RSRC2, RTN3, RUBCN, RUFY2, RUNX1, RUVBL1, RYBP, SAE1, SAFB, SAP30BP, SARNP, SASH1, SBNO1, SCAF11, SCAF8, SCARA3, SCNN1A, SDC1, SDCBP, SEC11A, SEC24B, SEC24D, SEC63, SEMA4B, SEMA4D, SENP6, SEPTIN9, SERBP1, SERINC3, SESN3, SETD2, SETD3, SETD5, SF3B3, SFPQ, SGMS1, SGMS2, SGSM3, SGTA, SH2B3, SH2D4A, SH3GL1, SH3RF1, SHANK2, SHB, SHROOM2, SHROOM3, SIAH1, SIAH2, SIN3A, SINHCAF, SIPA1L1, SKI, SKIL, SLC12A7, SLC22A23, SLC24A1, SLC25A37, SLC35A3, SLC4A4, SLC6A6, SLC71A1, SLC9A1, SLF2, SLK, SLMAP, SMAD3, SMAD4, SMAD6, SMARCA4, SMARCC2, SNAI1, SNRPD3, SNTB2, SNX12, SNX13, SNX24, SNX27, SON, SORBS2, SORT1, SP3, SPATA13, SPEN, SPIN1, SPINT2, SPRED1, SPRED2, SPRYD3, SPTBN1, SPTLC2, SREBF2, SRRM1, SRRM2, SRSF10, SRSF11, SRSF4, SS18, SSBP3, SSC4D, ST13, ST3GAL4, STAG1, STAG2, STARD10, STAT3, STIM1, STIM2, STIP1, STK11, STK24, STOX2, STRN3, STT3B, STX12, STX5, STYK1, STYX, SUMO2, SUPT20H, SURF1, SUSD6, SYN3, SYNCRIP, SYNE2, SYNJ2BP, SYPL1, TAB2, TAF1, TAF4, TAOK1, TAOK3, TASOR, TBCA, TBL1XR1, TBL1Y, TC2N, TCERG1, TCF12, TCF20, TCF4, TCF7L2, TEAD1, TET3, TGFBR1, TGFBR2, THAP12, THRAP3, TIAL1, TIMP3, TJP1, TJP2, TLE3, TLK1, TLN1, TM9SF2, TM9SF3, TM9SF4, TMBIM6, TMCC1, TMEM11, TMEM164, TMEM216, TMEM59, TMEM79, TMEM94, TMOD3, TNKS, TNKS2, TNNC1, TNPO1, TNRC18, TNRC6B, TNRC6C, TNS3, TOMM70, TOP1, TPD52, TPM1, TRA2B, TRAK1, TRAPPC8, TRIM33, TRIM44, TRMT1, TSC22D2, TSHZ2, TSLIG1, TSPAN14, TTC3, TUSC3, TUT4, TUT7, TXNDC11, U2AF2, UBAC2, UBAP1, UBAP2, UBAP2L, UBE2D2, UBE2D3, UBE2H, UBE2L3, UBE3A, UBE4B, UBP1, UBR4, UBR5, UBXN7, UEVLD, ULK1, USP15, USP3, USP34, USP47, USP48, USP6NL, USP7, USP9X, UTRN, UTY, UVRAG, VANGL1, VAV2, VCL, VGLL4, VPS13D, VPS28, VPS37B, VPS41, WAC, WAPL, WARS1, WASHC5, WASL, WBP1L, WDFY3, WDR1, WDR33, WNK1, WWC1, WWTR1, XPO7, YEATS2, YLPM1, YPEL2, YTHDC1, YTHDF1, YTHDF2, YWHAB, YWHAZ, YY1, ZBTB20, ZBTB38, ZBTB7B, ZC3H7A, ZCCHC7, ZFAND3, ZFAND6, ZFC3H1, ZFHX3, ZFP36L2, ZFR, ZFX, ZFYVE9, ZHX2, ZMIZ1, ZMYM2, ZMYND11, ZMYND8, ZNF148, ZNF207, ZNF277, ZNF292, ZNF384, ZNF395, ZNF608, ZNF609, ZNF638, ZNF652, ZNF710, ZNF787, ZNRF1, ZNRF2, ZNRF3, ZSWIM6, ZZZ3
